Gene lists read by software from the paper's tables and supplementary files (Rummagene). Names were converted to human gene symbols, whatever the organism studied; row order is not kept.

Genes (8): ADAMTSL2, CDK13, DDX3X, GABBR2, MID1, NALCN, RYR2, VPS13B
Column: tacg-11-093.nxml--Gene
Caption: four heterozygous de novo variants in the autosomal genes RYR2, GABBR2, DDX3X, and CDK13. **Table 2**  The candidate mutations identified in five of the patients of the cohortRYR2MID1ADAMTSL2GABBR2NALCNVPS13BDDX3XCDK13

Paper: PMC6110279
